Source: Rummagene, which extracts columns of genes from supplementary tables. Genes are given as human symbols even where the study used another organism, and not in the table's order.

Genes (5): BBS9, C4A, NUCLEOLIN, PLAC8, POMT1
Column: v1.xml-Table_4-Behavior

Paper: PMC3058491
